Paper: PMC11161321
Source: Rummagene, which extracts columns of genes from supplementary tables. Genes are given as human symbols even where the study used another organism, and not in the table's order.

Column: v319.xml-Table_2-Analyte
Genes (24): CCL5, KITLG, IL10, IL31, IL15, IL4, FGF2, BDNF, IL6, EGF, VEGFD, IL18, IL2, HGF, IL9, IL22, IL17A, IL7, IL5, CXCL10, IL27, LIF, IL13, CCL2

Column: v319.xml-Table_2-Alias
Genes (8): CCL3, CXCL8, CCL11, CXCL10, CXCL1, CCL2, CCL5, CXCL12
